Paper: PMC5364698 (part 2 of 2)
Source: Rummagene, which extracts columns of genes from supplementary tables. Genes are given as human symbols even where the study used another organism, and not in the table's order.

Column: 12883_2017_838_MOESM4_ESM.xlsx-2310_genes_over_PD_AD_Tumor_stu-The_2310_genes_shared_between_the_33_Parkinson_s_disease_studies_and_the_9_other_brain_diseases
Caption: a significance of p < 0.05, across all studies; see Methods; see Additional file **4**  Gene lists used for each analysis. (XLSX 154 kb)
Genes (2305): AAAS, AANAT, AARS1, AASS, ABCA1, ABCB8, ABCC5, ABCC6, ABCC8, ABCE1, ABCG1, ABI1, ACAA2, ACADM, ACADVL, ACO1, ACO2, ACOT7, ACOX1, ACP2, ACR, ACSL1, ACSL5, ACTA1, ACTB, ACTC1, ACTL6A, ACTL6B, ACTN1, ACTN2, ACTN4, ACTR1A, ACTR2, ACTR3, ACVR1, ACVR2B, ACVRL1, ACY1, ACYP1, ADAM11, ADAM15, ADAM23, ADAMTS1, ADAR, ADARB1, ADCY8, ADCYAP1, ADCYAP1R1, ADD1, ADH1C, ADK, ADM, ADRA1B, ADRB2, ADRM1, ADSS2, AEBP1, AFF4, AGER, AGFG1, AGPAT1, AGPAT3, AGT, AHCY, AHCYL1, AIF1, AIFM1, AIMP1, AK2, AK4, AKAP1, AKAP12, AKAP7, AKAP8, AKAP8L, AKR1A1, AKR1B1, AKR7A2, AKT1, AKT2, AKTIP, ALAD, ALB, ALCAM, ALDH18A1, ALDH1A3, ALDH3A2, ALDH9A1, ALDOA, ALDOC, ALPL, AMH, AMPD3, ANAPC1, ANAPC2, ANAPC5, ANGPT2, ANGPTL2, ANGPTL4, ANKH, ANKRD2, ANXA1, ANXA11, ANXA2, ANXA3, ANXA4, ANXA5, ANXA6, ANXA7, AP1G1, AP1S1, AP1S2, AP2M1, AP2S1, AP3D1, APBA2, APBB1, APBB1IP, APC, APC2, API5, APLP1, APOC2, APOE, APP, APPBP2, APRT, AQP1, AQP2, AQP4, AR, ARAF, ARCN1, ARF3, ARF4, ARF5, ARF6, ARFGAP2, ARFIP2, ARFRP1, ARHGAP5, ARHGDIG, ARHGEF1, ARHGEF2, ARHGEF3, ARHGEF7, ARID3A, ARIH1, ARL1, ARL2BP, ARL3, ARL4D, ARL6IP5, ARNT, ARPC5, ARPP19, ARRB1, ARSA, ASAH1, ASCL1, ASGR1, ASH2L, ASNS, ATF2, ATF3, ATF4, ATF6, ATG12, ATG7, ATOX1, ATP1B2, ATP1B3, ATP2A2, ATP2A3, ATP2C1, ATP5F1A, ATP5F1C, ATP5F1D, ATP5MG, ATP5PF, ATP6AP2, ATP6V0E2, ATP6V1A, ATP6V1C1, ATP6V1D, ATP6V1E1, ATP6V1G1, ATP7A, ATP7B, ATXN1, ATXN10, AUH, AXL, AZGP1, AZI2, AZIN1, B2M, B3GALNT1, B3GALT4, B4GALT1, B4GALT2, B4GALT3, B4GALT6, BABAM2, BAD, BAG1, BAG3, BAIAP2, BANF1, BARD1, BATF, BATF3, BAX, BCAN, BCAP29, BCAP31, BCAT1, BCAT2, BCKDHB, BCKDK, BCL10, BCL2, BCL2L1, BCL2L11, BCL6, BCL7C, BDKRB2, BECN1, BET1, BGN, BHLHE40, BID, BIRC2, BLCAP, BLMH, BLOC1S1, BLVRA, BLZF1, BMAL1, BMP6, BMPR1A, BNIP1, BNIP2, BNIP3, BOK, BPGM, BPHL, BRD3, BRD8, BSG, BTF3, BTG1, BTG2, BTG3, BTRC, BUB3, C1QA, C1QB, C1QL1, C3AR1, C8G, CA12, CA2, CA4, CA8, CACNA1A, CACNA1B, CACNA1C, CACNA1E, CACNA1G, CACNA2D3, CACNB2, CACNB3, CACNG2, CACYBP, CAD, CADM1, CADPS, CALU, CAMK2B, CAMLG, CANX, CAP1, CAPG, CAPN1, CAPN2, CAPN3, CAPN7, CAPZA2, CAPZB, CARHSP1, CASP1, CASP2, CASP3, CASP4, CASP6, CASP7, CASP8, CASP9, CAV1, CBFA2T3, CBFB, CBR3, CBX3, CBX5, CCK, CCL4, CCN1, CCN2, CCN5, CCNC, CCND1, CCND2, CCNG1, CCNG2, CCNI, CCT2, CCT3, CCT4, CCT6A, CD14, CD22, CD2BP2, CD37, CD4, CD40, CD44, CD47, CD7, CD74, CD81, CD82, CD83, CD8B, CDC123, CDC16, CDC37, CDC42EP4, CDC42SE1, CDC5L, CDH1, CDH13, CDIPT, CDK16, CDK4, CDK5, CDK9, CDKN1A, CDKN1B, CDKN2C, CDO1, CEBPA, CEBPB, CEBPG, CELA2B, CELF2, CFD, CFH, CFL1, CFLAR, CGGBP1, CH25H, CHAF1B, CHD1, CHERP, CHFR, CHGA, CHGB, CHI3L1, CHKA, CHMP2A, CHORDC1, CHRNB1, CHRNB2, CHST3, CIAO1, CIB1, CIB2, CIITA, CIRBP, CITED2, CIZ1, CKAP4, CKB, CKS2, CLCN3, CLCN4, CLDN3, CLDN5, CLDND1, CLEC11A, CLIC1, CLIC4, CLK3, CLN8, CLNS1A, CLOCK, CLP1, CLPX, CLTA, CMAS, CMKLR1, CMPK1, CNBP, CNOT2, CNOT7, CNOT8, CNTFR, COL1A1, COL1A2, COL9A2, COMT, COPE, COPS3, COPS4, COPS5, COPS6, COPS8, COPZ2, COQ3, COQ7, CORO1C, COTL1, COX4I1, COX6A2, CP, CPNE3, CPT2, CR2, CRABP1, CRAT, CRBN, CRCP, CREG1, CREM, CRHR1, CRHR2, CRK, CRLF1, CRMP1, CRYGD, CRYL1, CRYZ, CSE1L, CSNK1A1, CSNK1D, CSNK1G2, CSNK2A1, CSNK2A2, CSRP1, CSRP2, CST3, CSTF3, CTBP1, CTBP2, CTCF, CTDP1, CTNNA1, CTNNAL1, CTNNBIP1, CTNND1, CTNND2, CTRB2, CTSB, CTSC, CTSK, CTSS, CTTN, CUL1, CUL2, CUTA, CX3CL1, CX3CR1, CXCL12, CXCL2, CXCR4, CXXC1, CYB561, CYB5A, CYB5R4, CYBA, CYBB, CYP11A1, CYP1B1, CYP21A2, CYP7B1, CYTH2, CYTH3, DAB1, DAB2, DAD1, DAO, DAP, DAP3, DBI, DBN1, DBT, DCAF11, DCTN1, DCTN2, DCTN6, DDAH2, DDC, DDOST, DDR1, DDX1, DDX10, DDX21, DDX24, DDX25, DDX5, DDX56, DDX6, DEAF1, DECR1, DEDD, DEGS1, DENND2B, DFFA, DGKA, DHCR24, DHCR7, DHX9, DIO2, DKK3, DLG1, DLG3, DLG4, DLK1, DMBT1, DNAJA1, DNAJA2, DNAJA3, DNAJB1, DNAJB5, DNAJB6, DNAJB9, DNAJC15, DNAJC8, DNASE1L1, DNM1L, DNM2, DNMT1, DNMT3A, DNPEP, DOK1, DPF2, DPM1, DPP3, DPP6, DPYSL2, DPYSL3, DPYSL4, DRD2, DRG1, DTNB, DUSP1, DUSP12, DUSP6, DUSP8, DUSP9, DVL1, DVL3, DYNC1I1, DYNLT3, DYRK1A, E2F1, EBP, ECE1, ECH1, ECM1, EDF1, EDN1, EEA1, EEF1A1, EEF1A2, EEF1B2, EEF1D, EEF2, EFNA1, EFNA5, EFNB3, EGR1, EHMT2, EID1, EIF1AX, EIF2AK1, EIF2AK3, EIF2B1, EIF2B2, EIF2S1, EIF2S2, EIF3A, EIF3D, EIF3E, EIF3K, EIF4A1, EIF4A2, EIF4B, EIF4E, EIF4EBP2, EIF4G3, EIF4H, EIF5, EIPR1, ELAC2, ELAVL1, ELAVL3, ELL, ELL2, ELOA, ELOVL5, EMCN, EMD, EMP1, EMP2, EMP3, EN2, ENC1, ENO3, ENOPH1, ENPP1, ENTPD2, ENTPD6, ENTR1, ENTREP3, EPAS1, EPCAM, EPHB3, EPHX1, EPHX2, EPN1, EPRS1, EPS15, ERBB3, ERBB4, ERCC1, ERCC3, ERF, ERGIC3, ERLIN1, ERP29, ETF1, ETFA, ETFB, ETFDH, ETHE1, ETS2, EXOSC5, EXOSC7, EXTL3, EYA3, EZH1, EZH2, F12, F2RL2, F3, F5, FABP1, FABP3, FABP6, FABP7, FADD, FADS1, FAF1, FAH, FAM117A, FAM50B, FANCC, FAP, FAS, FBLN1, FBN1, FBP1, FBXW2, FBXW4, FCER1G, FCGRT, FDPS, FDX1, FDXR, FECH, FEN1, FES, FEZ1, FEZ2, FGD1, FGF1, FGF12, FGF2, FGF3, FGF7, FGF9, FGFR2, FGL2, FH, FHL1, FHL2, FIBP, FJX1, FKBP1A, FKBP2, FKBP5, FLI1, FLII, FLNA, FLNB, FLOT1, FLOT2, FMOD, FMR1, FNTA, FNTB, FOLR1, FOLR2, FOS, FOXA1, FOXA2, FOXO3, FOXO4, FRZB, FUCA1, FUT1, FUT9, FXR2, FXYD5, FYN, FZD1, FZD4, G0S2, GAB2, GABARAP, GABBR1, GABRA1, GABRB1, GABRG2, GAD1, GADD45A, GADD45B, GADD45G, GAL, GALE, GALK1, GALNT2, GALT, GAMT, GAP43, GAS2, GAS7, GATA2, GATD3, GCDH, GCLC, GCLM, GDAP1, GDF10, GDF11, GDF15, GDI1, GDI2, GDNF, GEM, GET3, GFAP, GFPT2, GFRA2, GFUS, GGA1, GGCX, GHITM, GIPC1, GIT1, GJA1, GJA4, GJB1, GLA, GLG1, GLI2, GLRX, GLRX3, GLTP, GLUD1, GM2A, GMCL1, GMFB, GNA11, GNA12, GNA15, GNAI2, GNAO1, GNAQ, GNAS, GNAZ, GNB1, GNB2, GNB5, GNE, GNL1, GNL2, GNPAT, GOLGA3, GOLGA5, GOLGA7, GOSR1, GOSR2, GOT2, GPD2, GPHN, GPR12, GPR162, GPR19, GPR37L1, GPSM3, GPX1, GPX2, GPX3, GRB10, GRB2, GRHPR, GRIA2, GRIA3, GRID2, GRIK1, GRIN1, GRIN2A, GRIN2C, GRIN2D, GRK6, GRM8, GRN, GRSF1, GSK3A, GSN, GSS, GSTM1, GSTM5, GSTO1, GTF2B, GTF2E2, GTF2F1, GTF2H1, GTF2I, GTF3C5, GTPBP2, GUK1, GUSB, GYG1, H2AZ1, H6PD, HADHB, HAGH, HARS1, HAT1, HBEGF, HBS1L, HCLS1, HCRT, HDAC2, HDAC3, HDLBP, HEBP1, HEPH, HERC2, HES1, HEXA, HEY1, HGS, HIBCH, HIF1A, HIF3A, HIPK2, HIRA, HIVEP1, HIVEP3, HLA-DRB1, HLTF, HMBS, HMGCR, HMOX1, HMOX2, HNF1A, HNRNPA2B1, HNRNPD, HNRNPK, HNRNPL, HNRNPM, HNRNPR, HNRNPU, HP, HP1BP3, HPN, HPR, HPRT1, HPS1, HR, HS2ST1, HS3ST1, HSBP1, HSD11B1, HSD17B1, HSD17B10, HSD17B11, HSD17B12, HSD17B4, HSF2, HSP90AA1, HSP90AB1, HSP90B1, HSPA14, HSPA2, HSPA9, HSPB1, HSPB2, HSPBP1, HSPD1, HSPE1, HSPH1, HTATIP2, HTATSF1, HTR4, HTR5A, HTR7, HYAL2, HYOU1, IARS1, ICA1, ICAM1, ICAM2, ID1, ID2, ID3, IDE, IDH1, IDH3A, IDH3B, IDH3G, IER2, IER3, IFIH1, IFITM3, IFNAR1, IFNGR2, IFRD2, IFT27, IFT88, IGF1R, IGF2R, IGFBP2, IGFBP3, IGFBP5, IGFBP6, IKZF2, IL10, IL10RA, IL10RB, IL13RA2, IL17RA, IL18BP, IL1B, IL1R1, IL1R2, IL1RAP, IL27RA, IL4R, IL6, IL6R, IL6ST, ILK, IMMT, IMPA1, IMPA2, ING1, ING4, INHBA, INHBC, INPP4A, INPP5A, INPP5D, INPPL1, INS, INVS, IPO4, IPO7, IQGAP1, IRAK1, IRF3, IRF5, IRF7, IRF9, IRS1, ISCA1, ISG15, ITGA7, ITGAM, ITGB1BP1, ITGB4, ITGB5, ITGB7, ITM2B, ITPA, ITPR1, ITPR2, ITSN1, IVD, IVNS1ABP, JAK1, JAK2, JAK3, JPT1, JTB, JUN, JUNB, JUP, KALRN, KAT2A, KCNA2, KCNA4, KCNAB2, KCNB1, KCNC1, KCNC3, KCND2, KCNH2, KCNJ12, KCNJ2, KCNJ5, KCNJ8, KCNMA1, KCNMB1, KCNN4, KCNQ1, KCNQ2, KDELR1, KDM5B, KEAP1, KHDRBS1, KHK, KIF3B, KIF3C, KIF5A, KIF5B, KIF5C, KIT, KLC1, KLF12, KLF13, KLF2, KLF3, KLF4, KLF6, KLF9, KLKB1, KLRG1, KPNA4, KPNB1, KRAS, KRT19, KRT8, LAMB3, LAMC1, LAMP2, LANCL1, LAP3, LAPTM4A, LAPTM4B, LASP1, LCAT, LCK, LCP1, LDLR, LETM1, LGALS1, LGALS3, LHB, LHX1, LIFR, LIMA1, LIMK1, LIMK2, LIN7B, LIPA, LITAF, LLGL2, LMNA, LMO4, LMO7, LOX, LOXL1, LPA, LPAR1, LPL, LPP, LRP5, LRP6, LRPAP1, LSM1, LSM3, LSM4, LSR, LTB, LTBR, LUC7L, LUC7L3, LXN, LY86, LYN, LYPLA1, MACROH2A1, MAD2L1, MAEA, MAF, MAFB, MAFF, MAFG, MAFK, MAG, MAGED1, MAGED2, MAL, MAN1A2, MAN1B1, MAN2A1, MAN2B1, MAN2C1, MAOA, MAP1B, MAP1LC3B, MAP2, MAP2K2, MAP2K4, MAP2K5, MAP2K6, MAP3K11, MAP3K3, MAP3K4, MAP3K6, MAP3K8, MAP4, MAP4K2, MAP4K4, MAP7, MAPK1, MAPK10, MAPK14, MAPK6, MAPK8, MAPK8IP1, MAPK9, MAPKAPK2, MAPRE1, MAPRE3, MARK2, MARK3, MASP2, MATK, MBD1, MBTPS1, MCAM, MCCC1, MCM2, MCM3AP, MCRS1, MDH2, MDM2, MDM4, ME1, MECP2, MED1, MEF2D, MEIS2, MERTK, MFNG, MGAT1, MGAT2, MGAT3, MGMT, MGST2, MID1, MIF, MKLN1, MKNK2, MLF1, MLF2, MLLT1, MLLT10, MLST8, MLX, MLYCD, MMP15, MMP17, MMP9, MNAT1, MOCS2, MOGS, MOS, MPDU1, MPDZ, MPG, MPP3, MPZL2, MR1, MRAS, MRPL23, MRPL3, MRPL46, MRPL49, MRPS12, MRPS15, MRPS7, MSH2, MSN, MTCH1, MTCH2, MTF2, MTIF2, MTM1, MUTYH, MVD, MVP, MXD1, MYBBP1A, MYC, MYG1, MYH7, MYL11, MYL12A, MYL3, MYL9, MYLK, MYO10, MYO1E, MYO5A, MZF1, NAB1, NAB2, NACA, NAE1, NAGK, NAMPT, NAP1L1, NAP1L4, NARS1, NASP, NBN, NCBP1, NCK2, NCKAP1, NCOA1, NCOA2, NCOR1, NCS1, NDEL1, NDFIP1, NDN, NDRG1, NDRG2, NDST2, NDUFA1, NDUFA5, NDUFA7, NDUFB3, NDUFB5, NDUFB6, NDUFB7, NDUFC2, NDUFS1, NDUFS3, NDUFS4, NDUFV1, NEDD8, NEFL, NET1, NEU1, NEUROG3, NF1, NF2, NFE2, NFE2L2, NFIB, NFIC, NFIX, NFKB1, NFKB2, NFKBIA, NFKBIE, NFYA, NFYB, NFYC, NHERF1, NHERF2, NIF3L1, NINJ1, NIPSNAP1, NIT1, NKX2-5, NMB, NMD3, NME3, NME7, NMI, NMT1, NMT2, NNAT, NNMT, NOP53, NOP56, NOS1, NOS3, NOTCH2, NOTCH4, NPAS1, NPC2, NPEPPS, NPL, NPR1, NR0B1, NR1H2, NR2C1, NR2C2, NR2F6, NR3C1, NR4A1, NR4A2, NRP1, NSD1, NSF, NT5E, NTHL1, NTRK2, NTRK3, NUBP1, NUDC, NUDT1, NUMB, NUP107, NUP50, NUP88, NVL, NXT1, OAT, ODC1, OGA, OGDH, OGT, OLFM1, OLR1, OPRL1, ORC4, ORC5, ORC6, OS9, OSBP, OSTF1, OXT, P2RY2, P4HA2, PABPC4, PABPN1, PAFAH1B2, PAFAH1B3, PALM, PAM, PAPSS1, PAPSS2, PARD3, PARD6A, PARK7, PARP1, PAWR, PAX4, PAX6, PAX8, PBX1, PBX2, PBX3, PC, PCBD1, PCCB, PCK2, PCM1, PCNA, PCNP, PCOLCE, PCSK2, PCSK5, PCSK6, PCSK7, PCTP, PCYOX1, PCYT1A, PDAP1, PDCD4, PDE1A, PDE1B, PDE4B, PDE6B, PDE6D, PDE9A, PDGFRA, PDIA4, PDIA5, PDK3, PDK4, PDPK1, PDPN, PEA15, PEF1, PEPD, PER1, PER2, PER3, PEX11A, PEX13, PEX14, PEX2, PEX5, PEX6, PEX7, PFDN1, PFDN5, PFKFB2, PFKFB3, PFKL, PFKM, PFN1, PGAM2, PGF, PGK1, PGLS, PGM1, PGRMC1, PGRMC2, PHB2, PHC1, PHC2, PHF1, PHGDH, PHKB, PHLDA1, PHLDA2, PHLDA3, PHYH, PIAS2, PIAS3, PICK1, PIGA, PIGQ, PIGT, PIK3C3, PIM1, PIN1, PIP4K2A, PIP5K1B, PITPNA, PITPNB, PITPNM1, PITX3, PKIA, PKIG, PKP3, PLA2G5, PLA2G6, PLAA, PLAT, PLAU, PLCD1, PLCG1, PLCG2, PLD1, PLD3, PLEC, PLEKHA1, PLIN2, PLK1, PLOD3, PLP2, PLPBP, PLS3, PLSCR1, PLXNA2, PMM1, PMP22, PMPCB, PNKP, PNN, PNO1, PNRC1, POLA1, POLD1, POLD4, POLG, POLG2, POLM, POLR1E, POLR2D, POLR2F, POLR2G, POLR3D, POLRMT, POMC, POMZP3, PON2, POP4, POU2F1, POU3F3, POU3F4, PPA1, PPAN, PPARA, PPARD, PPARGC1A, PPAT, PPIB, PPIC, PPIF, PPM1A, PPM1B, PPM1G, PPOX, PPP1CB, PPP1R1A, PPP1R2, PPP1R7, PPP2CA, PPP2CB, PPP2R1A, PPP2R1B, PPP2R2A, PPP3CA, PPP3CB, PPP6C, PPT1, PQBP1, PRC1, PRCC, PRDX3, PRDX6, PREP, PRIM2, PRKACA, PRKACB, PRKAR2A, PRKCA, PRKCB, PRKCD, PRKCE, PRKCH, PRKCI, PRKCQ, PRKCSH, PRL, PRMT5, PRNP, PROCR, PROS1, PRP4K, PRPF8, PRPH, PRPS1, PRPSAP1, PRPSAP2, PRSS23, PSAP, PSEN1, PSEN2, PSIP1, PSMA1, PSMA2, PSMA3, PSMA4, PSMA5, PSMB1, PSMB10, PSMB2, PSMB3, PSMB4, PSMB5, PSMB7, PSMB8, PSMC2, PSMC3, PSMC3IP, PSMD1, PSMD11, PSMD12, PSMD13, PSMD2, PSMD3, PSMD4, PSMD5, PSMD8, PSMD9, PSME1, PSMG1, PSMG2, PSPH, PSPN, PSTPIP1, PTAFR, PTDSS2, PTEN, PTH1R, PTK2, PTK2B, PTN, PTOV1, PTP4A3, PTPN1, PTPN11, PTPN12, PTPN18, PTPN2, PTPN21, PTPN6, PTPRC, PTPRCAP, PTPRE, PTPRF, PTPRN2, PTS, PTTG1IP, PUM2, PUS1, PVALB, PXMP2, PXN, PYGB, PYGM, QDPR, QSOX1, RAB11A, RAB14, RAB1A, RAB23, RAB28, RAB2A, RAB31, RAB33A, RAB3D, RAB3IL1, RAB4A, RAB4B, RAB5A, RAB5B, RAB5C, RAB8A, RAB9A, RABEP1, RABEPK, RABGGTA, RABGGTB, RAC2, RAD17, RAD21, RAD23A, RAD23B, RAD50, RAD51, RAD52, RAF1, RALA, RALBP1, RALY, RAMP3, RAN, RAP1GAP, RAP2A, RAP2B, RAPGEF4, RAPSN, RARA, RARS1, RASAL1, RASSF1, RB1, RBBP7, RBCK1, RBFOX2, RBKS, RBL2, RBM6, RBMS1, RBMS2, RBP1, RC3H2, RCE1, RCN1, RCN2, RDX, RECK, RECQL5, RELA, REPIN1, RER1, RERE, REST, REV3L, RFC1, RFC2, RFC4, RFC5, RGL2, RGN, RGS10, RGS19, RGS2, RGS3, RGS4, RGS5, RHO, RHOA, RHOB, RHOC, RHOG, RHOH, RING1, RIOK3, RIPK1, RIPOR2, RIT1, RLBP1, RND2, RNF114, RNF141, RNF19A, RNF2, RNF4, RNF6, RNF8, RNGTT, RNPS1, RO60, ROCK1, ROCK2, RPA1, RPA2, RPL14, RPL18, RPL22, RPL31, RPL35, RPLP0, RPN1, RPP14, RPS11, RPS14, RPS16, RPS24, RPS25, RPS6KA2, RPS6KB1, RPS6KC1, RRAD, RRAGA, RRAGC, RRAGD, RRAS, RRN3, RRP9, RSL24D1, RTN1, RTN2, RTN3, RTN4, RUNDC3A, RUNX1, RUNX1T1, RUVBL1, RXRA, RXRB, RXYLT1, RYK, S100A13, S100A6, S1PR1, SAP30BP, SAR1B, SARDH, SART1, SART3, SATB1, SAXO6, SCAMP1, SCAMP2, SCAMP3, SCAND1, SCARB1, SCARB2, SCG3, SCG5, SCMH1, SCN8A, SCP2, SCPEP1, SCRG1, SDC1, SDC4, SDCBP, SDF2, SDF4, SDHB, SDHD, SEC11A, SEC14L1, SEC14L2, SEC22B, SEC23A, SEC24B, SEC61A1, SEC62, SEC63, SEMA3B, SEMA4A, SEMA4F, SEMA6B, SEMA6C, SENP3, SEPHS1, SEPHS2, SERINC3, SERP1, SERPINA5, SERPINA6, SERPINB1, SERPINB6, SERPINB9, SERPINE2, SERPINF1, SERPINI1, SET, SETD4, SEZ6L, SF3A1, SF3A3, SF3B1, SF3B2, SF3B3, SFTPC, SGK1, SGPL1, SGTA, SH2D2A, SH3BGRL, SH3BGRL3, SH3BP2, SH3BP5, SH3GL2, SH3GL3, SHC1, SHC3, SHOC2, SIAH1, SIGMAR1, SIPA1, SIRPA, SIRT2, SIVA1, SIX1, SKP1, SLA, SLC10A3, SLC11A2, SLC12A5, SLC16A1, SLC19A1, SLC1A1, SLC1A2, SLC1A4, SLC20A1, SLC22A17, SLC22A5, SLC23A2, SLC25A11, SLC25A15, SLC25A20, SLC25A3, SLC27A5, SLC29A1, SLC2A1, SLC2A5, SLC2A8, SLC31A1, SLC35A1, SLC35B1, SLC37A4, SLC38A2, SLC39A1, SLC4A1, SLC4A3, SLC4A7, SLC5A6, SLC6A1, SLC6A12, SLC6A13, SLC6A3, SLC6A8, SLC7A1, SLC7A11, SLC7A6, SLC7A8, SLC8A1, SMAD1, SMAD2, SMAD3, SMAD5, SMARCA4, SMARCA5, SMARCC1, SMARCD1, SMC3, SMO, SMPD1, SMTN, SNAP25, SNAPC3, SNCA, SNCB, SND1, SNN, SNRNP40, SNRPB2, SNRPD1, SNTA1, SNX1, SNX10, SNX2, SNX4, SNX6, SOCS3, SOD1, SOD2, SOD3, SORBS3, SOS2, SOX10, SOX11, SOX13, SOX17, SOX18, SPA17, SPAG5, SPARC, SPARCL1, SPHK1, SPHK2, SPINT2, SPOCK1, SPOP, SPP1, SPR, SPTBN1, SPTBN2, SPTLC1, SQLE, SQOR, SQSTM1, SRC, SREBF1, SRP19, SRPK1, SRPK2, SRPK3, SRPX, SRSF11, SRSF2, SRSF3, SRSF6, SSB, SSBP1, SSPN, SSR1, SSR2, SSR3, SSR4, SSTR2, ST13, ST3GAL1, ST3GAL2, ST3GAL4, ST3GAL6, ST6GAL1, ST6GALNAC2, ST7, ST8SIA1, ST8SIA2, STAG1, STAG3, STAR, STARD3, STARD7, STAT3, STAT4, STAT6, STAU1, STIM1, STIP1, STK11, STK16, STK25, STK39, STMN2, STMN4, STOML2, STRAP, STRN, STT3A, STX1A, STX2, STX4, STX6, STX8, STXBP1, STXBP3, SUB1, SUCLA2, SUCLG1, SUGP2, SUMO1, SUMO3, SUPT5H, SYK, SYNGR1, SYNPO, SYT1, SYT5, TAF11, TAF1C, TAF6, TAGLN, TAGLN2, TAGLN3, TAL1, TALDO1, TAOK3, TAPBP, TARBP2, TARS1, TAX1BP1, TAX1BP3, TBK1, TBL1X, TBP, TBXA2R, TBXAS1, TCEA2, TCF12, TCF4, TCIRG1, TCOF1, TCP1, TCTA, TEF, TEK, TEP1, TERF1, TERF2, TERF2IP, TESK1, TEX264, TFCP2, TFF3, TFPI, TFPT, TFRC, TGFA, TGFB1, TGFB2, TGFB3, TGFBI, TGFBR2, TGIF1, TGM2, TH, THBD, THOP1, THRA, THRAP3, THY1, TIA1, TIAL1, TIAM1, TIE1, TIMELESS, TIMM10, TIMM44, TIMM8A, TIMP1, TIMP2, TINAGL1, TINF2, TJP1, TK2, TLE1, TLE3, TLE5, TLR7, TM7SF2, TM7SF3, TM9SF1, TM9SF2, TMBIM1, TMED3, TMEM11, TMEM147, TMEM176A, TMEM50B, TMX1, TNF, TNFAIP8, TNFRSF1A, TNFRSF21, TNFRSF4, TNFRSF8, TNIP1, TNK2, TNNC2, TNNI1, TNNI3, TNNT1, TNPO1, TNXB, TOB1, TOLLIP, TOM1, TOMM40, TOP1, TOR3A, TPBG, TPD52, TPP1, TPP2, TPPP3, TPR, TPST2, TPT1, TRADD, TRAF2, TRAF3, TRAF4, TRAF6, TRAFD1, TRAIP, TRAM1, TRAP1, TRAPPC10, TRAPPC2L, TRAPPC3, TRIB3, TRIM25, TRIP12, TRMT2A, TRPV2, TSC2, TSC22D1, TSN, TSPAN12, TSPAN3, TSPAN5, TSPAN6, TSPAN7, TSPAN8, TSPO, TTC1, TTC3, TTR, TUBA8, TUBB, TUFM, TULP4, TWF1, TWIST1, TXN2, TXNDC9, TXNIP, TXNL1, TYMS, TYRO3, TYROBP, UBA2, UBA7, UBAC1, UBAP1, UBAP2, UBE2B, UBE2D3, UBE2E3, UBE2G1, UBE2I, UBE2K, UBE2L6, UBE2M, UBE2N, UBE2V2, UBFD1, UBL3, UBL5, UBTF, UBXN6, UBXN8, UCHL5, UCP3, UFD1, UGCG, UGP2, UGT8, UIMC1, ULK1, UMOD, UMPS, UNC13B, UNC93B1, UNG, UPP1, UQCRC1, UROD, UROS, USF2, USO1, USP1, USP14, USP25, USP39, USP4, USP7, USP9X, UTP3, UTRN, VAMP2, VAMP3, VAMP4, VAMP8, VAPA, VAPB, VASP, VAV1, VAV2, VCAM1, VCAN, VCP, VDAC1, VDAC3, VEGFA, VEGFB, VEGFC, VIM, VLDLR, VPS26A, VPS26C, VPS28, VPS41, VPS45, VPS4A, VPS4B, VPS72, VRK1, VRK3, WARS1, WBP4, WDR1, WDR13, WDR46, WFS1, WIPF1, WNK1, WNT4, WNT5A, WNT5B, WRNIP1, WWP2, WWTR1, XIAP, XPA, XPC, XPNPEP1, XRCC1, XRCC5, XRCC6, YARS1, YBX1, YTHDC1, YTHDF2, YWHAB, YWHAH, YWHAZ, YY1, ZBTB17, ZBTB7A, ZDHHC3, ZFAND6, ZFP36, ZFP36L1, ZFPM2, ZFR, ZFX, ZKSCAN5, ZMYM4, ZMYND11, ZMYND8, ZNF143, ZNF148, ZNF207, ZNF354A, ZNHIT2, ZW10, ZYX
